Source: Rummagene, which extracts columns of genes from supplementary tables. Genes are given as human symbols even where the study used another organism, and not in the table's order.

Genes (15): CD22, CCR6, CXCR4, CD38, BTLA, CD19, CD40, CD86, FCER2, CD69, TNFSF13B, CCR9, BCL6, CR2, FAS
Column: v1.xml-Table_2-Marker

Genes (29): CSF2, FOXP3, IL15, RAG1, IL4, IL23A, IL10, IL6, STAT4, TLR3, CCR4, STAT1, TLR5, CCR5, IL2, MBL2, NLRP3, MPO, CRP, LBP, IL17A, CD80, CCR8, C3, CCL5, IL13, CXCR3, IRF1, CCL2
Column: v1.xml-Table_3-Unnamed_1

Paper: PMC4567457
